Paper: PMC11979029
Gene lists read by software from the paper's tables and supplementary files (Rummagene). Names were converted to human gene symbols, whatever the organism studied; row order is not kept.

Column: 11357_2024_1454_MOESM3_ESM.xlsx-S1-Unnamed_1
Genes (127): KRT2 ITIH3 HP KRT1 C5 ITIH4 A2M SELENOP C8G AFM C7 AGT SERPINA10 GSN SERPING1 MASP1 CFB CSN1S1 C1orf56 SERPINC1 FGG FN1 APOE F13B C1QC APCS RNASE4 ENPP2 TGFBI PROS1 FCN3 ADH1A APOA4 FBLN1 ITIH2 SERPINF1 MAN1A1 HYAL1 CPB2 SERPINF2 SERPINA5 SERPINA1 A1BG CFI ADH1B LRG1 APOC1 CLU F11 PON1 F9 HBA1 KRT4 AHSG APOA1 ECM1 SERPINA3 SERPINA4 CD5L HRG VTN ITIH1 F2 FGB C9 C1S ALDOA HGFAC C4A CPN2 PGLYRP2 KRT16 C4BPA PLG HPX CAMP APOH C1QB RARRES2 C1R APOD C2 KLKB1 C3 PLTP SERPIND1 PLA2G7 CFH APOB KRT10 ANG RBP4 KRT9 FGA CRTAC1 C1QA LGALS3BP AZGP1 AMBP ALB CP ATRN KNG1 CTNNB1 COMP QSOX1 TTR LBP C4BPB APOM CFP F13A1 C8B FCN2 VWF C8A GPX3 GC HBB TF C4B SAA4 APOC3 ADAMTSL4 KRT5 APOL1 CLEC3B

Column: 11357_2024_1454_MOESM4_ESM.xlsx-S2-Unnamed_1
Genes (65): FGA KLKB1 CPB2 F5 CFH C6 F13A1 CFD HABP2 ALB SDK1 CCL14 C1RL MYH9 KNG1 SERPINA7 CD5L ITIH1 C1QTNF3 AFM CP C9 HRNR RBP4 C4BPB SERPINC1 C1R CPN2 KRT9 C5 CFI FGB C8A C2 KRT6B FCGBP VWF TLN1 ECM1 APOB COMP FLG2 APOE FERMT3 CFB HPX HGFAC APOA1 C7 PZP A2M RNASE4 AGT GSN F13B FBLN1 ORM1 SERPINF1 APOC4 C3 FN1 ITIH2 PRG4 THBS1 GC
